Source: Rummagene, which extracts columns of genes from supplementary tables. Genes are given as human symbols even where the study used another organism, and not in the table's order.

Genes (9): SERPINE1, SPHK1, PLAU, CTSB, HDAC1, MAPK3, HDAC6, CTSG, STAT3
Column: marinedrugs-23-00196.nxml-Table_3-Target

Paper: PMC12113342
